Paper: PMC6195420
Source: Rummagene, which extracts columns of genes from supplementary tables. Genes are given as human symbols even where the study used another organism, and not in the table's order.

Column: v1.xml-Table_1-Yeast_proteinSynonyms
Genes (10): IST1, VPS36, CHMP7, PDCD6IP, CHMP3, CHMP6, VPS28, VTA1, VPS25, CHMP5
